Gene lists read by software from the paper's tables and supplementary files (Rummagene). Names were converted to human gene symbols, whatever the organism studied; row order is not kept.

Genes (35): LCN2, LAPTM4B, S1PR3, PARVB, FAXDC2, OSBPL1A, LTBP1, SLC8A1, LDLR, TAL1, GAS2L1, ALOX12, CTDSPL, TMEM40, LTF, PF4, SLC51A, TGFB1I1, DHCR7, ITGB3, TTC7B, PRC1, PTGS1, RPS6KA2, BPI, TBXA2R, ACRBP, H1-0, CEP55, ENDOD1, TCN1, MGLL, CHIT1, CMTM5, MTURN
Column: v1.xml-TABLE_3-Symbol

Paper: PMC4731271
